Paper: PMC5109816
Source: Rummagene, which extracts columns of genes from supplementary tables. Genes are given as human symbols even where the study used another organism, and not in the table's order.

Column: 12885_2016_2936_MOESM3_ESM.xls-fusion-pos_vs_fusion-neg-gene
Genes (55): ADARB2, ADGRA1, AP2A1, ASMTL, CDH4, CHMP1A, CPNE7, CPT1C, DHCR7, DIP2C, DLGAP4, DNAJC24, DOC2B, EIPR1, ELP4, FBXL14, FOXD3, FRG1, FUZ, GP1BB, HMX2, HOXA10, HOXC10, HOXC11, KCNH2, LHX4, LIAT1, LMF1, MAD1L1, MCF2L, MTNR1A, MYL9, MYT1L, NADSYN1, NFATC1, NNAT, PARVB, PAX6, PDCD1, PTPRN2, RFLNB, RNASET2, RPH3AL, RTL6, SHANK2, SRC, STAG2, TBCD, TGIF2, TMEM176B, TSKS, TTLL2, VPS53, WNT5B, ZC3H3
